Gene lists read by software from the paper's tables and supplementary files (Rummagene). Names were converted to human gene symbols, whatever the organism studied; row order is not kept.

Genes (29): PALD1, PPM1B, PTPMT1, PDP1, PPM1E, FIG4, TNS2, DOLPP1, PNKP, PTPN1, PTPRF, PLPP4, ENPP2, ACYP1, ACP5, ENOPH1, ALPP, HDDC2, PLPPR2, PPEF2, SACM1L, UBASH3A, CMAS, PLPPR3, PLPPR4, DUSP12, PTPN12, PHLPP1, EYA4
Column: pone.0065371.s007.xlsx-Sheet1-Unnamed_1
Caption: positive regulators (extended hit lists for negative and positive regulators can be found in **Tables S1**)  RSA analysis of negative regulators of BDNF-TrkB mediated neurite outgrowth. (XLSX)  Click here for additional data file

Genes (32): ACP2, PTPN5, ENPP3, PPP1CB, PPM1A, NTRK2, PTP4A3, PPM1H, PTPN9, CDC14B, MTMR1, UBASH3B, PPP2CA, CDC25C, PLPPR1, CDC25B, PTEN, PPP2CB, MTM1, PTPN4, PPM1J, PFKFB3, MINPP1, TPTE, PPP3CA, G6PC1, PTPRJ, EYA1, PLPP7, PGP, PTPRM, ACP4
Column: pone.0065371.s008.xlsx-Sheet1-Unnamed_1
Caption: hit lists for negative and positive regulators can be found in Tables S1 and **S2**  RSA analysis of positive regulators of BDNF-TrkB mediated neurite outgrowth. (XLSX)  Click here for additional data file

Paper: PMC3681791
